Gene lists read by software from the paper's tables and supplementary files (Rummagene). Names were converted to human gene symbols, whatever the organism studied; row order is not kept.

Genes (10): ADK AK1 AK2 AK3 AK4 AK5 AK6 AK7 AK8 AK9
Column: 13059_2015_814_MOESM4_ESM.xls-Table_S4-Unnamed_3; 13059_2015_814_MOESM3_ESM.xls-Table_S3-Unnamed_7; 13059_2015_814_MOESM1_ESM.xls-Table_S1-Unnamed_7; 13059_2015_814_MOESM2_ESM.xls-Table_S2-Unnamed_7

Paper: PMC4675067
